Paper: PMC6662670
Source: Rummagene, which extracts columns of genes from supplementary tables. Genes are given as human symbols even where the study used another organism, and not in the table's order.

Column: 41598_2019_47439_MOESM2_ESM.xlsx-Table_S2-Supplementary_Table_2_Gene_list_included_in_Custom_Cancer_Panel_v2_1_170_cancer-related_genes
Caption: samples (KF) were analyzed in this study. The clinicopathologic characteristics are presented in Table **1**  Supplementary tables
Genes (19): ALK, BCL2, AR, APC, ABL1, ASXL1, ARAF, BAP1, ATR, AXL, AKT3, AURKC, ABL2, AKT1, BRAF, AKT2, AURKA, AURKB, ATM

Column: 41598_2019_47439_MOESM2_ESM.xlsx-Table_S2-Unnamed_1
Caption: samples (KF) were analyzed in this study. The clinicopathologic characteristics are presented in Table **1**  Supplementary tables
Genes (19): CDH1, CDKN2A, CDK12, CBFB, BRCA2, BRD2, BRCA1, CDKN2B, CDKN1B, BRD4, CDKN2C, CCND1, CCND3, CDK6, CCNE1, CCND2, BRD3, CDKN1A, CDK4

Column: 41598_2019_47439_MOESM2_ESM.xlsx-Table_S2-Unnamed_2
Caption: samples (KF) were analyzed in this study. The clinicopathologic characteristics are presented in Table **1**  Supplementary tables
Genes (19): ERCC2, CRKL, CHEK2, DOT1L, ESR1, DNMT3A, EPHA3, DDR2, CSF1R, ERRFI1, DDR1, CEBPA, EGFR, ERBB2, ERBB4, CTNNB1, ERBB3, CREBBP, ERG

Column: 41598_2019_47439_MOESM2_ESM.xlsx-Table_S2-Unnamed_3
Caption: samples (KF) were analyzed in this study. The clinicopathologic characteristics are presented in Table **1**  Supplementary tables
Genes (19): FGFR4, FLCN, FOXL2, EZH2, GNAQ, FLT4, ETV4, EWSR1, FGFR2, GNA11, FLT1, FGFR3, ETV1, FBXW7, GNAS, ETV5, FGFR1, FLT3, ETV6

Column: 41598_2019_47439_MOESM2_ESM.xlsx-Table_S2-Unnamed_4
Caption: samples (KF) were analyzed in this study. The clinicopathologic characteristics are presented in Table **1**  Supplementary tables
Genes (19): KRAS, MAP2K2, MAP3K4, JAK2, KIT, KDR, KMT2A, MAP2K1, JAK3, JAK1, HGF, HDAC9, HRAS, MAP2K4, IDH1, IGF2, MAP3K1, IGF1R, IDH2

Column: 41598_2019_47439_MOESM2_ESM.xlsx-Table_S2-Unnamed_5
Caption: samples (KF) were analyzed in this study. The clinicopathologic characteristics are presented in Table **1**  Supplementary tables
Genes (19): MEN1, MED12, MPL, MYCN, MET, MITF, MCL1, MAPK1, NF1, MDM4, MTOR, MAPK8, MSH6, MLH1, MAPK3, MYC, MDM2, MYD88, MSH2

Column: 41598_2019_47439_MOESM2_ESM.xlsx-Table_S2-Unnamed_6
Caption: samples (KF) were analyzed in this study. The clinicopathologic characteristics are presented in Table **1**  Supplementary tables
Genes (19): PIK3CB, NKX2-1, NTRK2, NRAS, NF2, PDGFB, PDGFRA, PIK3CA, NPM1, PIK3CD, NTRK1, NOTCH4, NTRK3, NFKBIA, NOTCH3, NOTCH1, PDGFRB, NOTCH2, NUTM1

Column: 41598_2019_47439_MOESM2_ESM.xlsx-Table_S2-Unnamed_7
Caption: samples (KF) were analyzed in this study. The clinicopathologic characteristics are presented in Table **1**  Supplementary tables
Genes (19): PIK3R2, PTCH1, RAF1, RHEB, POLE, PPARG, RET, RICTOR, RSPO1, PTEN, RARA, RAB35, RB1, ROS1, RAD50, RUNX1, RSPO2, PIK3R1, RNF43

Column: 41598_2019_47439_MOESM2_ESM.xlsx-Table_S2-Unnamed_8
Caption: samples (KF) were analyzed in this study. The clinicopathologic characteristics are presented in Table **1**  Supplementary tables
Genes (18): WT1, SMAD2, STK11, SYK, SRC, TET2, TP53, SMARCA4, SMARCB1, TMPRSS2, TSC2, VHL, TOP2A, XPO1, SMAD4, TSC1, ZNRF3, SMO

Column: 41598_2019_47439_MOESM2_ESM.xlsx-Table_S5-Unnamed_1
Caption: samples (KF) were analyzed in this study. The clinicopathologic characteristics are presented in Table **1**  Supplementary tables
Genes (30): TP53, RUNX1, HRAS, CDH1, JAK2, ERBB4, APC, ERCC2, ERBB2, MET, TSC2, ATM, MLH1, NTRK1, KIT, PIK3CA, POLE, ALK, BRCA2, ERBB3, CDKN2A, MSH2, FLCN, CREBBP, CHEK2, TSC1, PTEN, MSH6, DDR2, STK11
